Paper: PMC11311268
Gene lists read by software from the paper's tables and supplementary files (Rummagene). Names were converted to human gene symbols, whatever the organism studied; row order is not kept.

Column: cancers-16-02739.nxml-Table_3-Targeted_Proteins
Genes (5): MYC, TCEAL1, EGFR, MRC1, CD86
